Paper: PMC10893720
Gene lists read by software from the paper's tables and supplementary files (Rummagene). Names were converted to human gene symbols, whatever the organism studied; row order is not kept.

Column: 12906_2024_Article_4366.nxml-Table_2-Gene_name
Genes (5): CAT, GAPDH, MLKL, RIPK3, SOD2
